Source: Rummagene, which extracts columns of genes from supplementary tables. Genes are given as human symbols even where the study used another organism, and not in the table's order.

Genes (17): BLM, GAPDH, MRE11, MSH2, MSH6, NANOG, NBN, PARP1, PARP2, POLH, POU5F1, RAD50, RAD51, REV3L, XRCC4, XRCC5, XRCC6
Column: main.nxml--Unnamed_0
Caption: and NBN showed a minimal decrease in expression, consistent with the previous data [1] (**Table 1**)  Comparison of RNA expression levels of parental fibroblast and hiPSC passage groups of (p31, p32) and (p50, p51, p53). The average value is shown. Statistical analysis was performed between fibroblast and hiPSC passage group of (p31, p32), and between hiPSC passage group of (p31, p32) and hiPSC passage group of (p50, p51, p53) using a Student's t test, analyzed by a Caleida Graph. Comparison between fibroblast and hiPSC passage group of (p31, p32) ** <0.01, *<0.05. Comparison between hiPSC passage group of (p31, p32) and hiPSC passage group of (p50, p51, p53) ◎◎ <0.01, ◎<0.05. Data are expressed as the mean ± SEMSymbolPARP1PARP2RAD51BLMMSH2MSH6RAD50MRE11NBNXRCC4XRCC5XRCC6POLHREV3LPOU5F1NANOGGAPDH

Paper: PMC7016224
